Paper: PMC7351128
Source: Rummagene, which extracts columns of genes from supplementary tables. Genes are given as human symbols even where the study used another organism, and not in the table's order.

Column: bgz194.nxml--Gene_symbol
Caption: the ranking of connectedness. Overall, 15 hub genes were identified in the blue module (**Table 2**)  Fifteen hub genes in blue module related with pathological grade gliomaANXA1ANXA2CLIC1COL4A1COL4A2COL5A2FAM46AIKBIPKCNB1LAMB1LAMC1SEC24DSPPL2ATIMP1VEGFA
Genes (15): COL4A1 COL5A2 LAMC1 TIMP1 KCNB1 ANXA2 SEC24D TENT5A VEGFA ANXA1 LAMB1 IKBIP SPPL2A CLIC1 COL4A2
